Gene lists read by software from the paper's tables and supplementary files (Rummagene). Names were converted to human gene symbols, whatever the organism studied; row order is not kept.

Genes (37): XCL2 TIGIT CD4 FYB1 GNLY KLRC1 OS9 TSHZ2 ACTB KLRB1 CLEC2B PRDX5 ARPC1B RNASET2 CCL5 EFHD2 CMC1 SYNE2 ARID5B CD2 PFN1 LIMS1 HOPX TYROBP PTPRC TLK1 NCOR2 FCER1G NKG7 IL2RB PIK3R1 RAB11FIP1 ITGB1 CORO1B MAF KLRF1 OPTN
Column: btae128_supplementary_data.pdf-7-Unnamed_0

Genes (38): USP10 TNFRSF4 IFITM2 SRSF6 KLRF1 CFH CMC1 RORA MAP3K8 FCER1G XCL1 FAM107B TOB1 ZBTB16 TNFRSF18 XCL2 NEFL CCR6 SRGN IL32 IL7R IL2RB TIMP1 ITGB1 CTSW HOPX LTB SELL KLRC1 PDE4D CD160 MAF KLRB1 CD7 HCST S100A11 S100A4 AQP3
Column: btae128_supplementary_data.pdf-7-Unnamed_4

Genes (38): XCL2 H2AZ1 HMGB2 NUCKS1 FCER1G GZMK KLRC1 SPON2 GPR183 DNMT1 COTL1 TUBA1B IFITM3 MCM4 CD44 TYROBP GNLY CMC1 STMN1 SRGN SMC4 KLRD1 CTSW HMGN2 TYMS AREG DUT PTMA SPTSSB PCNA NCAM1 DEK XCL1 SELL IL2RB PCLAF MCM5 GZMA
Column: btae128_supplementary_data.pdf-7-Unnamed_9

Genes (33): H4C3 GNLY MZB1 PTMS IL32 SUB1 GZMB CD247 CCL5 SPON2 CST7 TYROBP SMC4 FCGR3A STMN1 JCHAIN KLRC2 HMGB2 GZMH ASPM SYNE2 FGFBP2 H1-5 TUBA1B GOLGA8N NUSAP1 KNL1 CENPF PRDM1 H2AZ1 TNFRSF17 MKI67 TUBB
Column: btae128_supplementary_data.pdf-7-Unnamed_13

Genes (33): ITM2C GZMB MZB1 SUB1 FCER1G SSR4 CD247 CD8A ADGRG1 FGFBP2 PLAC8 CCL4 IGFBP7 LAIR2 UBE2J1 SPCS1 HSP90B1 MYOM2 JAK1 CHST2 ISG20 JCHAIN FCGR3A CLIC3 TYROBP SEC11C CLPTM1L CD79A PRF1 AKR1C3 SPON2 TFDP2 PPIB
Column: btae128_supplementary_data.pdf-7-Unnamed_17

Genes (64): GSTP1 FCGRT ITM2C LYZ ID2 CCL5 CD74 MAP3K8 DRAP1 RORA RAC1 MZB1 CCDC50 CD3D NOSIP KLRG1 DUSP2 PPP1R14B JCHAIN CD3G PPP1R14A LST1 DERL3 BCL11A IRF8 NPC2 GZMM GPR183 SNX3 C1orf54 SOX4 SHTN1 KLRC1 ACTG1 VIM S100A10 AXL CCDC186 TCF4 SERPINF1 KLRD1 WDFY4 GZMK CLIC3 ADISSP NKG7 CLEC9A C12orf75 BASP1 PHACTR2 SLC15A4 SELENOS ANXA2 IRF7 KLRB1 CPNE3 CST7 UGCG CST3 CPVL CLEC10A MPEG1 GZMB IL7R
Column: btae128_supplementary_data.pdf-8-Unnamed_0

Genes (67): KLRC2 S100A4 ZNF683 OST4 CTSH CLU S100A8 CD52 ANXA1 CD3D SLC25A37 TXN FCER1A F13A1 NT5C3A PLAAT3 LILRA4 CST3 CD163 KIR3DL2 CD74 H3-3A ALOX5AP PTPRE FCGR2A S100A10 PF4 PPP2R5C TPM2 EREG ITGB1 IKZF2 ANXA2 IRF4 VCAN TSPAN13 IER2 APP MAP3K7CL KLRC1 HBB IL32 S100A9 RGS18 IRF8 GZMH GNG11 CLEC10A TAGLN2 MS4A6A TUBB1 CAVIN2 CCL5 PPBP PPP1R14A CD3G LRP1 GNLY IL13RA1 RGS10 NRGN SOX4 HERPUD1 PLAC8 PTGDS H2AC6 GZMB
Column: btae128_supplementary_data.pdf-8-Unnamed_10

Genes (64): FCN1 ENHO PAK1 IL6ST GIMAP7 ATM RPS5 NCR3 SOX4 AREG RTKN2 DUSP1 C12orf57 HCST GYPC FOXP1 PIH1D1 HERPUD1 NUCB2 TNFRSF1B CD1C ARID5B CST3 CBX3 RPL18A RGS2 TAGLN2 LYZ BIRC3 CD7 APOBEC3A CALM3 CTSS ID3 NIPBL S100A8 S100A9 FCER1A RPL36 CD1E SPINT2 RPL8 FOXP3 FTL IKZF2 SESN1 JUNB LEF1 IL2RA LYAR CYLD FOS MNDA GADD45B RACK1 ARL4C CD14 CDC42EP3 LTB IER3 CLEC10A CD74 MS4A6A ADTRP
Column: btae128_supplementary_data.pdf-8-Unnamed_17

Genes (55): LYZ SAT1 CST7 MXI1 CEP78 C1QA CD3D CMC1 HBM MT2A S100A8 FTL HBD HBA1 PLAC8 NCOA4 FTH1 HBB FCGR3A BRI3 TIGIT CDC37 UBALD2 PTPN6 BNIP3L SNCA TNFRSF1B LST1 YBX3 CASP1 RPS26 ALAS2 CCL5 HBA2 NKG7 CD3G NAP1L1 RPS19 CTSC MKRN1 GZMK S100A12 CDKN2D DDX5 VAMP5 DUSP2 S100A9 IKZF2 HES4 CDKN1C TCF7L2 RIPOR2 CD160 FKBP8 MS4A7
Column: btae128_supplementary_data.pdf-8-Unnamed_23

Genes (68): TYROBP YBX3 S100A4 S100A9 FOS SOX4 PPP1R14B APP MZB1 IER2 S100A10 CCL3L1 CD93 CCDC50 C12orf75 PLP2 ITM2C TAGLN2 SCN9A CCDC186 CLIC3 GRN ANXA2 PLAC8 MNDA AXL VCAN MARCO FTL NCF1 CD63 IL3RA NPC2 DERL3 APLP2 IL6R MX1 LTB JCHAIN UGCG NFKBIA TCF4 TNFAIP2 SERPINA1 TXN RPS26 LYZ LILRA4 SEPTIN6 S100A8 PLAAT3 FCN1 LGALS2 TMEM123 ALOX5AP IRF7 CTSS S100A6 SERPINF1 IER3 MS4A6A FYB1 PPP1R14A HCST CD14 PTGDS APOBEC3A GZMB
Column: btae128_supplementary_data.pdf-9-Unnamed_0

Genes (56): PTGDS SNX3 CLEC9A PPP1R14B SAT1 IRF8 CTSD TSPAN13 PF4 HCST UGCG S100A9 LRRC26 GZMB CD14 CADM1 APP CPNE3 FTL PLAC8 IDO1 FCN1 BATF3 CFD S100A8 DNASE1L3 CST3 PPBP C1orf54 JCHAIN RNASET2 WDFY4 S100A12 HERPUD1 FNBP1 BASP1 ASAH1 RGS10 CTSS TSPAN33 DUSP1 BCL11A SERPINF1 LST1 GAPT CLNK CPVL ID2 CEBPB TPM2 TUBB1 ALOX5AP IRF7 FCGR3A SHTN1 TXN
Column: btae128_supplementary_data.pdf-9-Unnamed_8

Genes (40): LYZ CSTA CSTB S100A11 CD48 FOS HINT1 CEBPD COTL1 PLD4 GSN VIM AIF1 CFP TCF4 S100A9 TUBA1A S100A4 BASP1 FGL2 ENHO IFITM2 ANXA1 CCDC88A MSN ACTG1 MNDA CD74 TXN IGSF6 FCN1 CLEC10A FCER1A TNFAIP2 CD1C TSPO TYROBP LGALS1 LST1 ARL4C
Column: btae128_supplementary_data.pdf-9-Unnamed_15

Genes (56): LYZ TAGLN2 NAAA MAP3K8 ARL4C HES4 FCGR3A SHTN1 COX4I1 CLEC10A FCN1 NAP1L1 SERPINF1 C1QA LST1 ENHO PPP1R14B RPS19 VAMP5 FTL IRF8 FTH1 CTSS PLD4 PTPN6 CTSC MS4A7 AREG TCF7L2 FCER1A UGCG IRF7 CASP1 CST3 LRRFIP1 LRRC25 MAT2A RIPOR2 CALHM6 CXCL16 CD1C BRI3 TYROBP CRIP1 SAMHD1 ICAM3 FCER1G HLA-DPB1 TCF4 TUBA1B BASP1 FAM110A MX1 CDKN1C HLA-DPA1 LITAF
Column: btae128_supplementary_data.pdf-9-Unnamed_22

Genes (66): LTB TRADD GZMB PDE4D ARAP2 CDC14A ID2 PARP8 CD2 HOPX KLF6 MDFIC VIM OPTN INPP4B KLRB1 ZFP36L2 LGALS1 CD96 GPR183 CD3G PAG1 SH3BGRL3 AP3M2 KLRG1 AQP3 NKG7 DUSP2 SEPTIN6 ITM2A GZMH PASK PRF1 IL7R CST7 NFKBIA ITGA4 ANXA1 CCL5 GNLY GZMK B2M CCR9 S100A4 COTL1 GZMA SH2D1A ZFP36L1 EFHD2 RORA RPL36A GPRIN3 MAF ITGB1 SSBP4 TSC22D3 TMF1 GPR171 MYBL1 CD69 ITGA1 FGFBP2 BCAP31 GZMM CLDND1 LIMS1
Column: btae128_supplementary_data.pdf-10-Unnamed_0

Genes (66): TCF7 PRMT2 DUSP2 IL7R CCR7 GZMA HCST PHACTR2 IL18R1 LPAR6 CD27 SATB1 ARID5B TXNIP NUCB2 ZFP36L2 C1orf162 GNLY CD79B GPR183 RGS10 PRPF38B SERINC5 SARAF CD52 KLRB1 SAMSN1 PTPN1 GPR65 OXNAD1 IL32 JUN RGCC RBM26 BTG1 CD79A IKZF3 S100A9 MYBL1 GCC2 ATF7IP2 ITGB1 TSHZ2 GZMK NOSIP AP2S1 KLF2 TRABD2A ID2 FHIT CD7 FKBP11 LRRN3 BANK1 ARL4C RALGPS2 XBP1 ALOX5AP DPP4 SEC11C MS4A1 S100A4 TMSB10 IL6ST NDUFA12 RPS20
Column: btae128_supplementary_data.pdf-10-Unnamed_9

Genes (64): SESN3 TIGIT ANXA1 KLRG1 NUSAP1 HCST NCOR2 IKZF2 FYB1 ARID5B SMC2 CD3E TMSB4X TMPO MCM3 GZMH SPOCK2 PTPRC CD84 HMGB2 ANP32E CD3D STMN1 IL32 IL7R MKI67 NASP GYPC CD8B ARHGDIB PFN1 TUBB PCLAF DDX5 CD3G UCP2 PCNA NUCB2 MT2A ITGB1 PPP2R5C GZMK H2AZ1 ACTB ACTG1 ARPC2 SELL TYMS S100A4 CD27 TOP2A ARPC1B TMSB10 RESF1 DDX24 DUT PRKCB CST7 DEK B2M H4C3 TUBA1B CD8A CENPF
Column: btae128_supplementary_data.pdf-10-Unnamed_18

Genes (54): KLRB1 ADTRP S100A4 CORO1B TSHZ2 POU2F2 LIMS1 TNFRSF4 FHIT TOB1 TOMM7 JUNB IL6ST TIMP1 NCOR2 LTB CD4 TNFAIP3 MAF GZMA ITGB1 RCAN3 CCR6 EVL LGALS1 GZMH GPR183 SATB1 LYAR NOSIP PDE4D CTSB ITGA4 RORA TRAT1 IL32 DYNLT1 CD40LG CXCR4 CD6 USP10 ADI1 IL7R GSTK1 PTPRC MYBL1 FKBP11 NSG1 CCL5 CD247 LY6E ITM2A TAGLN2 TMSB10
Column: btae128_supplementary_data.pdf-10-Unnamed_24

Genes (67): KMT2A ATM LRRN3 NUCB2 SATB1 CMC1 NCR3 GZMA CCL5 TGFBR2 CD69 CD27 PRMT2 CD8B COTL1 TCF7 KLRB1 TTC39C TOB1 NSD3 PLP2 PHACTR2 CD2 TRADD MAP3K1 KLRC1 DUSP2 CD74 CXCR4 EMP3 LEPROTL1 S100B ARID5B ITGB1 GZMB GNLY GPR183 LEF1 DNAJB1 PDCD4 TMSB10 PABPC1 ANXA1 CLDND1 TXK JUNB LTB GZMK PLAC8 ARHGAP15 SESN3 THEMIS RTKN2 CD7 SARAF KLRC2 CORO1A PAG1 CCR7 CD8A IL7R OXNAD1 TERF2IP ZFP36L2 AP3M2 JUN RGS10
Column: btae128_supplementary_data.pdf-11-Unnamed_0

Genes (67): BTG1 JUN CD7 GZMH KLRB1 CHI3L2 NELL2 FKBP11 ACTG1 H3-3A ITM2A SAMD3 CMC1 PLEK CNBP MYL6 MS4A1 GBP2 KLF2 BANK1 CD8B RPS24 ITGA4 RBM26 SOX4 ZEB2 TMSB4X RPS4Y1 SLC25A5 TOB1 CD8A EOMES CD79A EMB NKG7 PTPRC CD27 IQGAP1 SH2D1A SVIP IKZF3 MXD4 FYN CD52 SEC11C CCL5 KLRG1 CCL4 RALGPS2 CTSW CD3G ID2 CBLB CD160 UCP2 RPS26 GZMM DUSP2 CD3D CD79B CST7 ITGB1 GNAS JUNB GNLY LYAR GZMA
Column: btae128_supplementary_data.pdf-11-Unnamed_10

Genes (65): HSP90AB1 S100A4 LGALS3 CD84 XBP1 IL32 KLRG1 HCST CD3G ST13 NCOR2 LTB LYAR ANXA1 SYNRG NUCB2 GATA3 RPS12 GZMH CAMLG FXYD5 SELL KRT1 GIMAP7 TXNIP CD226 H1-4 PIK3IP1 GZMK TNFSF10 DUSP2 SORL1 CDC42 TOMM20 GPR183 CD3E S100B GZMA ITGB1 ARID5B KLRC2 NOSIP CCL5 TOB1 CD3D IKZF2 IL7R MYL6 SPOCK2 CD8B LEF1 CD8A GCC2 RPLP0 GNLY IFITM2 CD48 C1orf162 ARPC3 NSD3 RORA TOMM7 CD55 TNRC6C ZFP36L2
Column: btae128_supplementary_data.pdf-11-Unnamed_21

Genes (55): GZMB IKZF3 H2AZ1 S100A6 DNAJC9 CCL5 NKG7 SSBP3 PRF1 ITGA4 FLNA HELLS CX3CR1 CD52 DEK TTC39C ITM2B FGFBP2 MKI67 PCNA CD8B FKBP11 RORA HOPX CD96 CLSPN MCM4 ANXA1 COTL1 NCOR2 HMGN2 GZMH ZEB2 FTL GNLY TUBA1B STMN1 DUT TUBB CLIC3 TYMS KLRD1 ITGB1 HMGB2 MCM5 SMC2 NASP EFHD2 KLF6 LIMS1 CST7 CD2 PCLAF S100A4 KLRB1
Column: btae128_supplementary_data.pdf-11-Unnamed_31

Genes (49): GZMB DSTN NKG7 GZMM RPS26 ARMH1 EFHD2 LYAR LGALS1 GRAP2 CMC1 HOPX TYROBP GABARAPL1 KLRC2 GZMH PLEK KRT1 ITGB1 DUSP2 GZMK GZMA CTSW IFITM2 CST7 KLRC4 RTKN2 FCRL6 PRF1 THEMIS CD8A FCGR3A ZNF683 GPR155 PIK3R1 CD52 NELL2 PLAC8 KLRD1 S100B PASK A1BG IER2 JUNB YBX3 CCL5 GNLY PPP2R5C CD8B
Column: btae128_supplementary_data.pdf-11-Unnamed_40

Genes (66): TTN MAP3K8 ANXA1 PRF1 GZMB ALOX5AP TCF7 GIMAP7 FCER1G FCMR GZMA PIK3R1 SRSF6 SPON2 CD247 GMFG COTL1 CD63 ID2 FCGR3A CLIC3 GNLY FGFBP2 CEBPD SEPTIN6 KLRF1 FYB1 LDHB FAM107B CCL5 ITGB1 CTSW LGALS1 NUCB2 CMC1 CD7 XCL2 KLRD1 GZMH CD160 IFITM2 IL2RB STK17A SRGN KLRC2 CLEC2D ZFP36 DSTN SESN3 TYROBP NCOR2 LIMD2 TXK GPR183 H3-3B CD2 GZMK XCL1 SH2D1B ZNF683 NKG7 HOPX SELL KLRC1 FOXP1 C1orf162
Column: btae128_supplementary_data.pdf-12-Unnamed_0

Genes (72): PCLAF LGALS3 S100A6 IL2RB GMFG PCNA RCAN3 HMGN2 IFITM3 MKI67 DUSP2 SH2D1A LEF1 CD44 SMC4 BRD7 SPTSSB NCAM1 AREG TUBA1B TOP2A TMSB4X RTKN2 CMC1 NUCB2 CAST KLRC1 DEK IL7R PABPC1 SUB1 SRGN PFN1 TYMS TUBB S100A10 FOS SMC2 GZMK DUT RPS5 GPR183 SOX4 ANXA2 MT2A LDHB NAP1L1 XCL2 NUSAP1 COTL1 ACTG1 HMGB2 JUNB TMPO RPL23 H2AZ2 SARAF CD27 MAP3K1 TMEM123 SELL H2AZ1 GYPC CENPF STMN1 FYB1 TCF7 CD2 XCL1 PHACTR2 NUCKS1 LTB
Column: btae128_supplementary_data.pdf-12-Unnamed_9

Genes (65): RPL34 CST7 NCOR2 RPS23 RPL30 CTSW LYAR ZEB2 CEBPD FCRL3 MT2A GZMK RPS3A CD52 NKG7 RPS19 RTKN2 CEP78 KLRB1 NRIP1 RPS9 SLC4A10 KLRF1 RPL3 CD3E IKZF2 ITGB1 SYNE2 RPS13 CD81 S100A6 RPS26 ZBTB16 RPL22 GZMH RPL10A RPL21 GZMA KLRC1 FCGR3A NCR3 RPL39 GZMB RPL38 KLRC2 EEF1B2 RPS12 RPL32 RPS6 IL7R FGFBP2 PRF1 PRDM1 DDX5 RPL35A TIGIT RPS5 PTMS HCST CCL5 S100A4 CMC1 IL32 CD160 LYST
Column: btae128_supplementary_data.pdf-12-Unnamed_16

Genes (63): ADGRG1 CX3CR1 PTGDS PLAC8 CD52 CD38 RALGPS2 CD8A CD79A CD84 FKBP11 LAIR2 CD247 NCOR2 ANXA1 KLRD1 CLIC3 PIK3R1 FGFBP2 KLF2 AKR1C3 GZMH FCGR3A CHST2 JUN NUCB2 ABHD17A TFDP2 BTG1 GZMB GZMA CCL5 CST7 IL32 IKZF2 NKG7 LGALS1 GNLY ARID5B HCST CD3D BANK1 CD3E CCL4 SPOCK2 CD7 MYOM2 RTKN2 IL7R MBP CD3G KLRG1 KLRC1 CD79B SPON2 S100A4 MS4A1 SEC11C PRF1 TMSB10 IKZF3 CD8B RBM26
Column: btae128_supplementary_data.pdf-12-Unnamed_21

Genes (43): OS9 IL7R SH2D1A SATB1 MAF GZMK VASP GZMA TLN1 SYNE2 CLEC2B CCL5 CEBPD ANXA1 RPS26 RORA S100A4 DUSP2 ALOX5AP CD2 CD8A LTB KLRD1 PIK3R1 CMC1 GLRX CD247 KLRC1 GZMM AQP3 NCR3 EFHD2 IKZF3 TIGIT SLC4A10 ID2 NKG7 NKTR XCL2 KLRB1 PRDM1 NCOR2 KLRG1
Column: btae128_supplementary_data.pdf-12-Unnamed_28

Genes (59): BACH1 ELOVL5 NUSAP1 LTB EZR MSI2 AIM2 TUBB4B CD74 SMC4 ITM2C SSPN MS4A1 TMEM258 MKI67 CCDC191 CD79A GPR183 HMGB1 ITGB1 RRM2 STMN1 TNFRSF13C TOMM7 H4C3 GADD45B SYNE2 ASPM TUBA1B APBB1IP BANK1 PCLAF COCH BLK MARCKS CD79B PLD4 CD1C TYMS H1-5 LAMTOR5 RALGPS2 NAP1L1 CD37 DAAM1 CENPF H2AZ1 MEF2C ARID5B SRRM1 TUBB FCRLA SHCBP1 ZCCHC7 RPS24 TOP2A HMGB2 CKS1B TEX9
Column: btae128_supplementary_data.pdf-13-Unnamed_0

Genes (64): CIITA FCRL5 AIM2 SYK CYSLTR1 REL CD69 CD24 LSM3 CD1C MZB1 IL4R ADAM28 HSP90B1 FCRL2 C12orf57 ZEB2 ADK FCGR2B RPL22L1 FCRL3 NT5E RNF19A TCF4 BCAP31 PTPRC XBP1 SEC61B HVCN1 AKAP11 CD81 LMAN1 ITM2C IFT57 VAMP2 UVRAG PRELID1 SUB1 ARHGAP24 FKBP11 JUND HSPA5 RALGPS2 PPIB PLPP5 SSR4 MYDGF H3-3B RGS2 SSR3 PDCD7 JCHAIN BLK SEC11C CALR PLAC8 MEF2C TNFRSF13C VPREB3 SNX22 POU2F2 EIF3L PDIA4 TNFRSF17
Column: btae128_supplementary_data.pdf-13-Unnamed_10

Genes (42): RALGPS2 CD79B SEPTIN6 SSBP4 TMSB4X DOCK2 GZMA LAPTM5 JUN PARP1 EIF5B ARPC5 CD74 HERPUD1 IKZF3 SCIMP ACTG1 FKBP11 LGALS1 MS4A1 LITAF JUNB FCRL3 RBX1 KLF2 CD52 SEC11C RGS2 SQSTM1 DNAJA2 CD81 TKT MAP3K8 BTG1 BANK1 CD79A RBM26 FCRL5 ITGB1 CALM1 CIB1 TMSB10
Column: btae128_supplementary_data.pdf-13-Unnamed_19

Genes (42): CD24 EEF2 APLP2 JCHAIN FAM107B CXCR4 RALGPS2 B2M SSR4 S100A4 GMFG MEF2C YBX3 PNISR XBP1 TXNIP TAF1D TCL1A MSN HSP90B1 CD69 HVCN1 IL4R BTG1 FCER2 PCDH9 SNX29 PLPP5 SELL MBD4 H1-10 CD79A PRKCB TMEM156 FUS CD74 RPS26 CD27 BIRC3 LTB DDX3X MZB1
Column: btae128_supplementary_data.pdf-13-Unnamed_29

Paper: PMC10957513
